Paper: PMC3622211
Source: Rummagene, which extracts columns of genes from supplementary tables. Genes are given as human symbols even where the study used another organism, and not in the table's order.

Column: v1.xml-Table_1-Reported_Gene
Genes (7): SH2B3 PCSK9 WDR12 MIA3 CXCL12 PHACTR1 MRAS
